Gene lists read by software from the paper's tables and supplementary files (Rummagene). Names were converted to human gene symbols, whatever the organism studied; row order is not kept.

Genes (7): ACKR2 CENPX DIO2 DIO3 MAB21L3 UBA7 USE1
Column: ez1c00408.nxml--dilution

Paper: PMC8276671
